Paper: PMC6642175 (part 2 of 4)
Source: Rummagene, which extracts columns of genes from supplementary tables. Genes are given as human symbols even where the study used another organism, and not in the table's order.

Column: 41467_2019_11180_MOESM4_ESM.xlsx-B_IntAct_aligned_chainpairs-Gene_symbol_2
Caption: among 573 proteins with their binding interfaces resolved at the residue level (Supplementary Data **1a**)  Supplementary Data 1
Genes (1975): AANAT, ABCA12, ABCD3, ABCG8, ABI1, ABI3, ABL1, ABL2, ABRAXAS1, ABTB1, ACBD3, ACD, ACTA2, ACTB, ACTC1, ACTG1, ACTN1, ACTN2, ACTN3, ACTN4, ACTR10, ACTR1A, ACTR1B, ACTR2, ACTR3, ACTR5, ACTR6, ACVR2B, ACY3, ADGRL3, ADORA1, ADORA2A, ADRA1B, ADRB1, ADRM1, AFF1, AFF3, AFF4, AGO1, AGO3, AGT, AHR, AIMP2, AKR7A3, AKT1, ALDH1A1, ALKBH8, ALOXE3, ANAPC1, ANAPC10, ANAPC11, ANAPC13, ANAPC16, ANAPC2, ANAPC4, ANAPC5, ANAPC7, ANGPT2, ANKHD1, ANKRD2, ANKRD27, ANKRD28, ANKS1A, ANKS3, ANXA2, AP1M1, AP1M2, AP1S1, AP1S3, AP2A2, AP2M1, AP3M1, AP4M1, AP4S1, APAF1, APBB1, APC, APLP1, APOH, APP, APPL2, ARAF, ARCN1, ARF1, ARF4, ARF5, ARF6, ARFGAP1, ARFGEF1, ARFIP1, ARFIP2, ARHGAP1, ARHGDIA, ARHGDIB, ARHGEF1, ARHGEF7, ARIH2, ARL2, ARL2BP, ARPC1A, ARPC1B, ARPC2, ARPC3, ARPC4, ARPC5, ARPC5L, ARR3, ARRB1, ASF1A, ASF1B, ASH2L, ATF4, ATF7, ATG101, ATG16L1, ATG16L2, ATG4A, ATG4B, ATG5, ATG7, ATL2, ATP5F1A, ATP5F1B, ATP5F1C, ATP5F1D, ATP5PD, ATP5PF, ATP6V1G1, ATP7B, ATRX, AURKA, AURKB, AXIN2, AXL, AZI2, B2M, BACH2, BAD, BAG4, BAG6, BAK1, BAX, BBS1, BCAR3, BCAS2, BCKDHA, BCL2, BCL2L1, BCL2L11, BCL2L2, BCL6, BCL9, BCOR, BCORL1, BECN1, BID, BIN1, BIRC2, BIRC3, BIRC5, BLM, BMAL1, BMAL2, BMI1, BMP2, BMP4, BMPR1A, BMPR1B, BMS1, BNIP3L, BOLA1, BOLL, BRCA1, BRCA2, BRF1, BRK1, BTBD1, BTBD2, BTG2, BTK, BTRC, BUB1B, BYSL, C1QB, C1QC, C1QTNF9B, C1S, C3, CAB39, CABIN1, CACNA1C, CACNA1I, CACNB3, CALCOCO1, CALCRL, CALM3, CALML3, CAMK2B, CAMK2D, CAND1, CAPN2, CAPNS1, CAPZA1, CAPZB, CARD18, CASC3, CASP3, CASP6, CASP8, CASP9, CATSPER2, CAVIN2, CAVIN3, CBFA2T2, CBFB, CBX1, CBX3, CBX8, CCL3, CCNA1, CCNA2, CCNB1, CCNB2, CCNC, CCND1, CCND2, CCND3, CCNE2, CCNT1, CCNT2, CCR5, CCT2, CCT5, CD1A, CD1B, CD200, CD244, CD274, CD2BP2, CD47, CD8A, CDC16, CDC20, CDC23, CDC25C, CDC26, CDC27, CDC37, CDC37L1, CDC40, CDC42, CDC42BPA, CDC45, CDC5L, CDC6, CDCA2, CDCA8, CDH2, CDK1, CDK11B, CDK12, CDK13, CDK2, CDK3, CDK4, CDK5, CDK5R1, CDK6, CDK7, CDK9, CDKN1A, CDKN1B, CDKN2B, CDKN2D, CEACAM6, CEBPA, CEBPB, CEBPD, CEBPG, CENPC, CENPX, CEP152, CEP170B, CFAP36, CFH, CFL1, CFLAR, CHD3, CHD7, CHEK2, CHM, CHML, CHMP1B, CHMP2A, CHMP3, CHMP4A, CHMP4B, CHMP5, CHMP6, CHRNA5, CIC, CIRBP, CITED2, CKS1B, CKS2, CLEC1A, CLGN, CLIP1, CLK3, CLNS1A, CLTC, CNNM1, CNNM2, CNNM3, CNNM4, CNOT1, CNOT3, CNOT6, CNOT6L, CNOT7, CNOT8, CNTN1, COL4A2, COPG1, COPS2, COPS3, COPS4, COPS5, COPS6, COPS7A, COPS7B, COPS8, COX4I1, COX5A, COX5B, COX6B1, COX6C, COX7A2, COX7C, CPAP, CPSF2, CPSF6, CPSF7, CRADD, CREB1, CREB5, CREBBP, CRP, CRX, CRYAB, CRYBA1, CRYBB2, CRYBB3, CSE1L, CSF1R, CSF2RB, CSNK1A1, CSNK1D, CSNK2A1, CSNK2A2, CTBP1, CTLA4, CTNNB1, CTNNBIP1, CTPS1, CUL1, CUL2, CUL3, CUL4A, CUL4B, CUL5, CWC22, CXCR4, CYCS, CYFIP1, CYSLTR2, CYTH2, DAAM1, DAP3, DAXX, DBF4, DCAF1, DCLRE1B, DCP1A, DCP1B, DCTN1, DCTN2, DCTN5, DCTN6, DCUN1D1, DDB1, DDB2, DDR1, DDX17, DDX23, DDX39A, DDX39B, DDX41, DDX42, DDX46, DDX6, DENR, DES, DFFA, DHX16, DHX9, DIABLO, DIAPH1, DICER1, DIRAS2, DIS3, DIS3L, DLAT, DMC1, DMWD, DNAJA2, DNMT1, DOCK1, DOCK2, DPH3, DPYSL2, DPYSL5, DRAP1, DRC9, DRD2, DSN1, DSTN, DUSP16, DVL1, DVL2, DVL3, DYNC1I2, DYNLL1, DYNLL2, DYNLT3, DYRK4, E2F1, E2F2, E2F3, EEA1, EED, EEF1G, EFEMP2, EFNA2, EFNA5, EFNB2, EFTUD2, EGFR, EHMT1, EIF1AX, EIF2AK2, EIF2B2, EIF2B3, EIF2S1, EIF2S2, EIF2S3, EIF3A, EIF3C, EIF3E, EIF3F, EIF3H, EIF3I, EIF3K, EIF3L, EIF3M, EIF4A1, EIF4A2, EIF4A3, EIF4E, EIF4EBP2, EIF4ENIF1, EIF4G1, EIF4G2, EIF5B, ELF2, ELMO1, ELOB, ELOC, EMD, EMSY, ENAH, EP300, EPAS1, EPHA2, EPO, ERBB2, ERBB4, ERCC2, ERCC3, ERCC4, ERI1, ERRFI1, ESR2, ESRRG, ESYT1, ESYT2, ESYT3, EXOC8, EXOSC1, EXOSC10, EXOSC2, EXOSC3, EXOSC4, EXOSC5, EXOSC6, EXOSC7, EXOSC8, EXOSC9, EYA1, EZH1, EZH2, EZR, F2, F3, FAAP24, FADD, FAM20A, FANCI, FANCM, FARSA, FBL, FBN2, FBP2, FBXL20, FBXO17, FBXO2, FBXO27, FBXO44, FBXO6, FBXW11, FBXW4, FBXW7, FBXW8, FBXW9, FEN1, FERD3L, FGB, FGF1, FGF2, FGF23, FGFR1, FGFR2, FGFR3, FGG, FHL1, FKBP1A, FKBP1B, FKBP8, FLNA, FLNB, FLT1, FLT4, FN1, FNDC3B, FNTA, FNTB, FOS, FOSB, FOSL1, FOSL2, FOXC1, FOXK2, FOXO3, FOXO4, FOXP2, FOXP3, FOXP4, FRAT1, FSHB, FYN, FZD4, FZD6, FZD8, FZR1, GABARAP, GABARAPL1, GABARAPL2, GABBR2, GABPB1, GABPB2, GAK, GAR1, GCG, GCK, GDI1, GDI2, GEM, GEMIN2, GEMIN6, GET4, GFAP, GFRA3, GGA1, GHR, GIMAP2, GINS2, GINS3, GINS4, GIP, GIT1, GLRX3, GMIP, GMNN, GNAI1, GNAI2, GNAI3, GNB1, GNB2, GNB4, GNG2, GPN1, GPS1, GRAP2, GRB10, GRB2, GSPT1, GSTA4, GSTM2, GSTM3, GSTM4, GTF2A1, GTF2A2, GTF2B, GTF2E1, GTF2E2, GTF2F1, GTF2F2, GTF2H1, GTF2H2, GTF2H2C_2, GTF2H3, GTF2H4, GUCY1B1, H2AB3, H2AC25, H2AX, H2BC11, H3-3B, H3-4, H3C12, H3C13, H4C16, HBA2, HBB, HBD, HBG1, HBG2, HBM, HBQ1, HBS1L, HBZ, HDAC1, HDAC2, HDAC3, HEATR1, HEBP2, HELLS, HERC2, HEXA, HEXIM1, HFE, HGS, HIF1A, HIF1AN, HIRA, HJURP, HJV, HLA-DMA, HLA-DOA, HLA-DOB, HLA-DQB1, HLA-DRA, HLA-E, HLA-F, HNRNPF, HNRNPM, HOMER3, HOOK1, HOXA1, HOXA5, HOXB5, HOXB9, HOXD3, HOXD4, HRAS, HSF2, HSP90AA1, HSP90AB1, HSPA1B, HSPA1L, HSPA2, HSPA4, HSPA4L, HSPA8, HSPB1, HSPB2, HSPB6, HSPB8, HSPBP1, HSPH1, HTR3B, HTR3C, HTR3D, HUS1, HYCC1, HYCC2, ICAM1, IDH3G, IFIT1B, IFIT2, IFIT3, IFNG, IFT25, IFT52, IGBP1, IGF1, IGF1R, IGF2BP3, IGF2R, IK, IKBKB, IKBKE, IKBKG, IKZF1, IL10RA, IL10RB, IL12A, IL12B, IL13, IL13RA2, IL15RA, IL18R1, IL1B, IL1R1, IL1R2, IL20RB, IL22, IL22RA1, IL2RA, IL2RB, IL2RG, IL33, IL4, IL4R, IL5, IL5RA, IL6R, IL6ST, IL7, ILF3, IMPA1, INCENP, INIP, INPP5B, INSC, INSR, INTS3, IPO13, IQGAP1, IQGAP2, IQGAP3, IQSEC1, IRAK1, IRAK2, IRAK3, IRAK4, IRF5, IRF8, ISY1, ITGA2, ITGA2B, ITGA4, ITGA5, ITGB1, ITGB2, ITGB3, ITGB4, ITGB5, ITGB6, ITGB7, JAG1, JAK1, JAK2, JAM3, JUN, JUNB, JUND, JUP, KANK1, KANK2, KATNA1, KATNAL1, KBTBD6, KCNA1, KCND3, KCNIP1, KCNIP2, KCNJ10, KCTD1, KCTD10, KDM1A, KDM2A, KDM2B, KDR, KEAP1, KHDRBS1, KHDRBS2, KIF13B, KIF14, KIF2A, KIF3B, KIF4A, KIF9, KIT, KITLG, KLC4, KLF15, KLHL12, KLHL2, KLHL20, KLHL24, KLRC1, KLRG1, KLRK1, KMT2A, KMT2B, KMT2C, KNL1, KPNA2, KPNA3, KPNA4, KPNA6, KPNB1, KRIT1, KRT1, KRT13, KRT15, KRT18, KRT19, KRT2, KRT20, KRT24, KRT26, KRT27, KRT3, KRT31, KRT33B, KRT34, KRT38, KRT39, KRT4, KRT40, KRT5, KRT6A, KRT6B, KRT6C, KRT71, KRT72, KRT74, KRT75, KRT76, KRT77, KRT78, KRT79, KRT8, KRT80, KRT81, KRT82, KRT83, KRT85, KRT86, KRTAP10-11, KRTAP10-5, KRTAP10-6, KRTAP10-7, KRTAP4-11, KRTAP4-12, KRTAP4-5, KRTAP9-2, KSR1, LAMTOR1, LAMTOR2, LAMTOR3, LAMTOR4, LAMTOR5, LATS1, LDB1, LEF1, LGR4, LHX6, LHX8, LIG3, LIG4, LILRB1, LILRB2, LIMS1, LIN28B, LIN7A, LIN7B, LIN7C, LMAN1, LMNA, LMNB1, LMNB2, LMO1, LMO4, LPXN, LRCH1, LRCH2, LRP6, LRRC4, LRRC4C, LRRC8B, LRRC8C, LRRC8D, LRRC8E, LRRK1, LRRK2, LSAMP, LSM1, LSM2, LSM3, LSM4, LSM5, LSM6, LSM7, LSM8, LTBR, LY86, LYN, MAD1L1, MAD2L1, MAFB, MAGOH, MAGOHB, MAML1, MAP1LC3A, MAP1LC3B2, MAP1LC3C, MAP2K1, MAP2K2, MAP2K3, MAP2K6, MAP3K1, MAP3K14, MAP3K3, MAP3K4, MAP3K5, MAP4K2, MAPK1, MAPK11, MAPK14, MAPK6, MAPK7, MAPK8, MAPKAPK2, MAPKAPK3, MAPRE1, MAPRE2, MAPRE3, MAT1A, MAT2B, MAVS, MAX, MCM2, MCM3, MCM4, MCM5, MCM6, MCM7, MDM4, MEF2C, MEF2D, MEIS1, MEN1, MEOX1, MEOX2, MET, METTL14, MFAP1, MICA, MICAL1, MICAL3, MICALL1, MICALL2, MKI67, MKNK1, MLH1, MLLT1, MLPH, MLST8, MMP9, MOB1A, MOB1B, MOB2, MORF4L1, MORF4L2, MPHOSPH10, MPP7, MPZL3, MRPL20, MRPL22, MRPL3, MRPL9, MRPS27, MSH2, MSH3, MSH5, MSN, MST1R, MSX2, MT-CO1, MT-ND1, MT-ND4, MT-ND6, MTA1, MTA3, MTMR12, MTMR9, MTNR1A, MTOR, MUS81, MXD4, MXI1, MYBPC1, MYBPC2, MYBPH, MYCN, MYH11, MYH9, MYL12A, MYL12B, MYL6, MYL6B, MYO10, MYO19, MYO1B, MYO1E, MYO5B, MYO5C, MYO6, MYO9A, MYOM1, MYRIP, NAA10, NAE1, NAP1L1, NAPA, NAPB, NAT10, NCBP1, NCF1, NCF2, NCK1, NCK2, NCKAP1, NCOA1, NCOA3, NCOR1, NCOR2, NCR3LG1, NCSTN, NDUFA10, NDUFA11, NDUFA12, NDUFA13, NDUFA5, NDUFA6, NDUFA7, NDUFA8, NDUFA9, NDUFB10, NDUFB11, NDUFB3, NDUFB5, NDUFB7, NDUFB8, NDUFB9, NDUFC2, NDUFS1, NDUFS2, NDUFS3, NDUFS4, NDUFS5, NDUFS6, NDUFS7, NDUFS8, NDUFV1, NDUFV2, NDUFV3, NECTIN1, NECTIN2, NECTIN3, NECTIN4, NEDD8, NEFM, NEK2, NEK5, NEK7, NEK9, NELFA, NEO1, NEUROG1, NFATC1, NFKB1, NFKB2, NFKBIA, NFKBIB, NFKBIE, NFRKB, NFYB, NFYC, NGF, NGLY1, NIFK, NME1, NME3, NME4, NOG, NOL10, NOP10, NOP56, NOP58, NOTCH1, NOTCH2, NOVA1, NPC2, NPLOC4, NPM1, NPM3, NR5A1, NRAS, NRP1, NSFL1C, NSL1, NSMCE3, NTM, NTN1, NTNG2, NTRK1, NUBP2, NUF2, NUMA1, NUP107, NUP133, NUP153, NUP160, NUP43, NUP50, NUP54, NUP62, NUP98, NUTF2, NXF3, NXT1, OAZ3, OBSCN, OBSL1, OCRL, OPTN, ORAI1, ORC2, ORC3, ORC4, ORC5, OSBP, OSGEP, OTUB1, OXSR1, P4HB, PACSIN1, PACSIN3, PAFAH1B1, PAFAH1B2, PAFAH1B3, PALS1, PAM16, PAN3, PARD3, PARD6A, PARD6B, PARD6G, PARVA, PARVB, PARVG, PBK, PBX1, PBX2, PBX4, PCBD1, PCBD2, PCBP2, PCBP4, PCCB, PCGF1, PCGF2, PCGF3, PCOLCE, PCSK9, PDCD10, PDCD11, PDCD4, PDE6D, PDGFA, PDGFRA, PDGFRB, PDHA1, PDHX, PDIA3, PDK2, PDK3, PDS5A, PDS5B, PEF1, PES1, PEX1, PEX19, PFKFB1, PFKL, PGBD1, PGF, PHC2, PIAS2, PIAS4, PIK3C3, PIK3CA, PIK3CB, PIK3CD, PIK3R1, PIK3R4, PITX1, PKD1, PKIA, PKMYT1, PLAUR, PLCG1, PLEC, PLEKHG4, PLXNB1, PLXNB3, PLXND1, PMF1, POC1B, POLD1, POLD3, POLE, POLE3, POLG2, POLR1A, POLR1B, POLR1C, POLR2A, POLR2B, POLR2C, POLR2D, POLR2E, POLR2F, POLR2G, POLR2H, POLR2I, POLR2J, POLR2K, POLR2L, POU3F2, PPIE, PPIL1, PPIL3, PPP1CA, PPP1CB, PPP1CC, PPP1R10, PPP1R12A, PPP1R12B, PPP1R12C, PPP1R13B, PPP1R15B, PPP1R16B, PPP1R2, PPP1R27, PPP1R2B, PPP1R2C, PPP1R8, PPP1R9A, PPP1R9B, PPP2CA, PPP2CB, PPP2R1A, PPP2R1B, PPP2R2A, PPP2R2D, PPP2R3A, PPP2R3B, PPP2R5A, PPP2R5B, PPP2R5C, PPP2R5D, PPP2R5E, PPP3R1, PPP4C, PRDM5, PRDX1, PRDX3, PRDX4, PRIM1, PRKAA1, PRKAA2, PRKAB1, PRKAB2, PRKACA, PRKACB, PRKAG1, PRKAG2, PRKAG3, PRKAR1A, PRKAR1B, PRKAR2A, PRKAR2B, PRKCI, PRKCZ, PRKDC, PRMT1, PRMT5, PROP1, PRPF19, PRPF3, PRPF31, PRPF4, PRPF6, PRPF8, PRPH, PRPS2, PRPSAP1, PRPSAP2, PRTFDC1, PSEN1, PSENEN, PSIP1, PSMA1, PSMA2, PSMA3, PSMA4, PSMA5, PSMA6, PSMA7, PSMB1, PSMB10, PSMB2, PSMB3, PSMB4, PSMB5, PSMB6, PSMB7, PSMB8, PSMC1, PSMC2, PSMC3, PSMC4, PSMC5, PSMC6, PSMD1, PSMD10, PSMD11, PSMD12, PSMD13, PSMD14, PSMD2, PSMD3, PSMD4, PSMD6, PSMD7, PSMD8, PSMD9, PSME2, PSPC1, PTK2B, PTP4A1, PTPN1, PTPRB, PTPRS, PTPRT, PUF60, PYCARD, PYDC1, PYGL, PYGM, PYGO1, PYGO2, PYM1, RAB10, RAB11A, RAB11FIP1, RAB11FIP2, RAB11FIP5, RAB12, RAB18, RAB19, RAB1A, RAB1B, RAB27A, RAB27B, RAB39A, RAB3A, RAB3B, RAB3C, RAB3IP, RAB4A, RAB4B, RAB5A, RAB5C, RAB6A, RAB7A, RAB8A, RAB8B, RABEP1, RABGGTA, RAC1, RAC2, RAD21, RAD23A, RAD23B, RAD51, RAD51B, RAD51C, RAD51D, RAD9A, RAET1L, RAF1, RAI14, RALB, RALBP1, RALGDS, RAMAC, RAMP1, RAN, RANBP1, RANBP10, RANBP2, RANGAP1, RAP1A, RAP1B, RARA, RARG, RARS1, RASA1, RASAL3, RASSF1, RASSF5, RBAK, RBBP4, RBBP5, RBBP7, RBCK1, RBFOX2, RBM3, RBM39, RBM8A, RBMX, RBMY1A1, RBMY1E, RBMY1J, RBSN, RBX1, RCL1, RCOR3, RDX, RELA, RELB, RERE, RET, REV1, REV3L, RFC1, RFC2, RFC3, RFC4, RFC5, RGMB, RGS17, RHOA, RHOJ, RHOXF2, RING1, RIPK1, RIPK3, RNASE1, RNASEH2A, RNF11, RNF111, RNF113A, RNF126, RNF13, RNF14, RNF144B, RNF167, RNF2, RNF25, RNF31, RNF4, RNF7, RNH1, ROBO1, RP2, RPA1, RPA2, RPA3, RPAP3, RPGR, RPL11, RPL23, RPL26, RPL26L1, RPL39, RPL4, RPL5, RPL7, RPLP1, RPLP2, RPRD1A, RPS14, RPS20, RPS6, RPS6KA2, RPS6KB1, RPTOR, RRAGA, RRAGB, RRAGC, RRAGD, RRAS2, RRP9, RSPO1, RUFY1, RUFY2, RUNX1, RUVBL1, RWDD3, RXRA, RXRB, RXRG, RYBP, RYR2, S100A1, S100A10, S100A11, S100A13, S100A16, S100A2, S100A3, S100A4, S100A7, S100A9, S100B, S100P, S100Z, SAE1, SAG, SAMHD1, SAP30, SART1, SAT2, SCAND1, SCMH1, SCML2, SCNN1B, SCNN1G, SCRIB, SDHB, SEC13, SEC23A, SEC23B, SEH1L, SEMA7A, SENP1, SENP2, SEPTIN1, SEPTIN11, SEPTIN12, SEPTIN3, SEPTIN4, SEPTIN5, SEPTIN6, SEPTIN7, SF1, SF3A3, SF3B2, SF3B4, SFMBT1, SGO1, SGTB, SH2B1, SH2B3, SH2D1B, SH3GL1, SH3GL2, SH3GL3, SH3GLB2, SH3KBP1, SHH, SHOC2, SIX1, SKA1, SKA3, SKI, SKIC2, SKIL, SKP1, SLC15A4, SMAD1, SMAD2, SMAD3, SMAD4, SMAD9, SMARCA4, SMARCA5, SMARCC1, SMC1A, SMC4, SMG7, SMU1, SMURF2, SNAP23, SNAP29, SNRNP200, SNRNP40, SNRNP70, SNRPA, SNRPA1, SNRPB, SNRPB2, SNRPC, SNRPD1, SNRPD2, SNRPD3, SNRPE, SNRPF, SNRPG, SNU13, SNUPN, SNX1, SNX2, SNX9, SOCS1, SOCS2, SORBS2, SOS1, SOX10, SP1, SP4, SPAG9, SPC24, SPC25, SPOP, SPTAN1, SPTB, SPTBN1, SPTLC1, SRC, SRP68, SRP9, SRPK1, SRPK2, SRPK3, SSTR3, STAT1, STIL, STIM1, STIP1, STK11, STK25, STK26, STK3, STK38L, STK4, STN1, STOM, STON2, STRADA, STRADB, STRN, STRN3, STRN4, STUB1, STX11, STX17, STX19, STX1A, STX1B, STX3, STX4, STX6, STX7, STXBP1, SULT1B1, SULT2A1, SULT2B1, SUMO1, SUMO2, SUN2, SUPT16H, SUPT5H, SUZ12, SYK, SYTL4, TAB3, TAF1, TAF11, TAF6, TAF7, TAF8, TAL1, TAL2, TAP1, TARBP2, TARS2, TARS3, TBC1D15, TBP, TBX15, TBX6, TCAP, TCF12, TCF4, TCP1, TEAD1, TEAD3, TEC, TERF1, TERF2, TF, TFDP1, TFDP2, TGFB1, TGFBR1, TGFBR2, TH, TIGIT, TIMM10, TIMP2, TJP3, TLE2, TLR4, TLR6, TLX1, TLX3, TMED2, TNF, TNFAIP1, TNFRSF10A, TNFRSF10B, TNFRSF11B, TNFRSF4, TNFRSF6B, TNFSF11, TNFSF13B, TNFSF14, TNK2, TNKS2, TNNC1, TNNC2, TNNI3, TNNT2, TNPO1, TOB1, TOM1, TOP3A, TP53, TP53BP1, TP53BP2, TP63, TPM1, TPM2, TPM3, TPM4, TPRKB, TRA2B, TRADD, TRAF1, TRAF2, TRAF3, TRAF5, TRAF6, TRAPPC3, TRAPPC4, TRAPPC6A, TRIB1, TRIL, TRIM17, TRIM21, TRIM24, TRIM27, TRIM28, TRIM3, TRIM31, TRIM33, TRIM39, TRIM50, TRIM8, TTN, TUBA1A, TUBA1B, TUBA1C, TUBAL3, TUBB1, TUBB2A, TUBB3, TUBB4B, TUBGCP2, TUBGCP3, TWIST1, TWIST2, TXN, U2AF2, UACA, UBA1, UBA2, UBA3, UBA52, UBB, UBC, UBE2D1, UBE2D2, UBE2D3, UBE2D4, UBE2E1, UBE2E2, UBE2E3, UBE2G2, UBE2I, UBE2K, UBE2L3, UBE2L6, UBE2N, UBE2T, UBE2V1, UBE2V2, UBE2W, UBL4A, UBQLN1, UBXN2A, UFM1, ULBP1, ULBP2, UNC119, UNC119B, UPF1, UPF2, UPF3B, UQCR10, UQCRB, UQCRC2, UQCRFS1, UQCRQ, USF1, USH1G, USP17L2, USP18, USP47, USP48, USP7, UTP14A, UTP15, UTP3, VAMP2, VAMP3, VAMP4, VAMP5, VAMP8, VAPB, VAV1, VAV2, VAV3, VCP, VDR, VEGFC, VEZF1, VGLL4, VHL, VIM, VLDLR, VPS16, VPS25, VPS26A, VPS29, VPS35, VPS36, VTI1A, VTI1B, VWF, WASF1, WASF2, WASL, WDR12, WDR20, WDR3, WDR36, WDR4, WDR43, WDR48, WDR5, WDR83, WNT3, WWP2, WWTR1, XAB2, XIAP, XRCC4, XRCC6, YAF2, YAP1, YBX3, YWHAB, YWHAE, YWHAG, YWHAH, YWHAQ, YWHAZ, ZAP70, ZBTB1, ZBTB16, ZBTB18, ZBTB24, ZBTB25, ZBTB26, ZBTB47, ZBTB48, ZBTB49, ZBTB5, ZBTB6, ZBTB7B, ZBTB8A, ZBTB9, ZFYVE9, ZHX2, ZIM2, ZKSCAN3, ZKSCAN4, ZKSCAN7, ZNF101, ZNF124, ZNF202, ZNF212, ZNF213, ZNF24, ZNF263, ZNF264, ZNF286A, ZNF397, ZNF408, ZNF417, ZNF451, ZNF473, ZNF485, ZNF496, ZNF497, ZNF524, ZNF526, ZNF564, ZNF57, ZNF581, ZNF587, ZNF639, ZNF648, ZNF660, ZNF71, ZNF76, ZNF764, ZNF792, ZNF837, ZNHIT3, ZSCAN12, ZSCAN21, ZSCAN22, ZSCAN32, ZSCAN9, ZXDC

Column: 41467_2019_11180_MOESM5_ESM.xlsx-A_Y2H-SI-Gene_symbol_1
Caption: proteins with their binding interfaces resolved at the residue level (Supplementary Data 1a and **2a**)  Supplementary Data 2
Genes (318): ACTB, ACTG1, ACTN1, ACTN2, ACTN4, ADRM1, ALDOA, AP1G1, AP2B1, APPL1, ARAF, ARL2, ASPA, ATF4, ATP5F1A, ATP6V1G1, AZIN1, BAD, BAG1, BAG6, BAK1, BCL6, BIRC2, BMAL1, BMI1, BNIP3, BTG1, BTG2, CALCOCO2, CASP9, CCNC, CCND1, CCND2, CCND3, CDC16, CDC23, CDC42, CDK1, CDK4, CDK6, CIRBP, CLK2, CLK3, CLNS1A, CNOT8, CRMP1, CRYAA, CRYBA1, CTBP1, CUL3, CUL5, DARS1, DDX6, DNAL4, DPYSL2, DR1, E2F6, EEF1B2, EEF1D, EEF1G, EIF2B4, EIF3K, EIF4A2, EIF4A3, EIF4E, ELOC, ERCC2, EXOSC1, EXOSC8, FMR1, FOS, GABARAPL1, GABARAPL2, GEMIN7, GFAP, GINS2, GLRX3, GNAI1, GNAI2, GNAI3, GSTA2, GSTM3, GTF2A1, GTF2H3, H4C13, HBD, HBS1L, HOMER3, HOXA1, HPRT1, HSP90AB1, HSPA2, HSPA8, IFIT1, IFT27, IKZF1, ILK, IMPA1, ISG15, KARS1, KCTD15, KEAP1, KLHL3, KPNA1, KPNA2, KPNA3, KPNA4, KPNA5, KRT13, KRT15, KRT2, KRT20, KRT31, KRT33B, KRT38, KRT4, KRT40, KRT5, KRT6A, KRT6B, KRT71, KRT8, KRT81, KRT83, LAMTOR3, LAMTOR5, LDB1, LDHA, LIG4, LMO1, LMO2, LMO4, LMX1B, LSM3, LSM5, LSM6, MAD2L1, MAGOH, MAPK6, MAPRE1, MAPRE2, MAT2A, MAX, MCM2, METTL1, MID1, MLH1, MORF4L1, MORF4L2, MTMR6, MTMR7, MYD88, NEDD9, NELFA, NFRKB, NFYA, NFYB, NME1, NONO, NPM1, NPM3, NR0B1, NUDT21, NUP50, NUP58, NUP62, NXT1, NXT2, OAZ3, ODC1, PACSIN2, PACSIN3, PDCD10, PDCD6, PEX19, PGBD1, PHC2, PMF1, PNRC2, POLE3, POLR1C, POLR2J, PPP1CA, PPP1CB, PPP3CA, PRKAA1, PRKAA2, PRKAB2, PRMT1, PRPS1, PRPS2, PSMA1, PSMA3, PSMC1, PSMC3, PSMC4, PSMC6, PSMD7, PTK2, PYGB, RAB3A, RAB3IL1, RAD23A, RAD23B, RAN, RAP1B, RAP2B, RARA, RARB, RBBP4, RBM3, RBM39, RBM8A, RBMX, RBMY1A1, REL, RFC4, RHOA, RHOJ, RING1, RNF14, RPGR, RUVBL1, RXRB, RXRG, S100A1, S100A14, S100A2, S100A4, S100B, SCAND1, SEC24D, SEPTIN1, SEPTIN5, SEPTIN6, SEPTIN7, SEPTIN9, SH3GL1, SH3GLB1, SKP1, SNAP23, SNF8, SNRPA, SNRPF, SNW1, STK25, STX11, STX3, STX4, STXBP1, SULT1A1, SULT2A1, SULT2B1, SUMO1, SUMO2, SUMO3, TARBP2, TARS1, TBC1D5, TCF12, TNFAIP1, TNNC2, TNNT1, TOB2, TPM1, TRAF1, TRAF2, TRAF5, TRAPPC3, TRIM17, TRIM21, TRIM23, TRIM27, U2AF1, U2AF2, UBB, UBC, UBE2D1, UBE2D3, UBE2D4, UBE2E2, UBE2E3, UBE2I, UBE2K, UBE2L6, VAMP2, VCP, VIM, VPS29, WASL, XIAP, ZBTB1, ZBTB24, ZBTB48, ZBTB49, ZBTB5, ZBTB6, ZKSCAN1, ZKSCAN7, ZNF138, ZNF16, ZNF165, ZNF175, ZNF232, ZNF24, ZNF408, ZNF410, ZNF417, ZNF446, ZNF460, ZNF473, ZNF483, ZNF496, ZNF587, ZSCAN12, ZSCAN21, ZSCAN32, ZSCAN9

Column: 41467_2019_11180_MOESM5_ESM.xlsx-A_Y2H-SI-Gene_symbol_2
Caption: proteins with their binding interfaces resolved at the residue level (Supplementary Data 1a and **2a**)  Supplementary Data 2
Genes (321): ABTB1, ACTG1, ACTN3, ACY3, AIMP2, ALDOC, ANAPC13, AP1M2, AP1S2, APPL2, ARHGDIA, ARIH2, ARL2BP, ASF1A, ASPSCR1, ATG4A, ATP5F1B, ATP6V1E2, AZIN2, BAG3, BCAR3, BCL11A, BCL2A1, BCL2L1, BCL2L2, BCL6B, BIRC7, BNIP3L, BOLA1, CALCOCO1, CALCOCO2, CASP10, CASP9, CDC26, CDC37L1, CDK4, CDK5, CDK6, CDK8, CDKN1A, CDKN1B, CDKN2B, CDKN2C, CDKN2D, CEBPG, CFL1, CFL2, CHRAC1, CKS1B, CLK3, CNOT7, CNOT8, CPSF7, CRYAB, CRYBB1, CRYBB3, CTBP2, DCP1A, DPYSL3, DPYSL5, DRAP1, DSTN, DYNLL2, EDC3, EEF1G, EIF2B2, EIF3L, EIF4EBP1, EIF4EBP2, EIF4EBP3, EIF4ENIF1, ELOB, ESRRG, EXOSC5, FBXO17, FBXO2, FBXO44, FXR2, GABARAPL1, GABARAPL2, GEMIN6, GINS4, GSTA4, GSTM4, GSTM5, GTF2A2, GTF2H2C_2, HAT1, HBQ1, HBZ, HEBP2, HIF1A, HOMER1, HSPA8, HSPBP1, IFIT3, IFT25, IMPA2, IRAK4, JUNB, KCTD1, KCTD13, KLF15, KLHL12, KLHL2, KLHL3, KPNA6, KRAS, KRT13, KRT15, KRT19, KRT20, KRT31, KRT33B, KRT38, KRT40, KRT6C, KRT71, KRT72, KRT73, KRT77, KRT79, KRT80, KRT81, KRT83, KRT86, L3MBTL3, LAMTOR2, LAMTOR4, LDB1, LDHB, LHX6, LHX8, LSM2, LSM3, LSM5, LSM7, MAD2L1BP, MAGOHB, MAPKAPK5, MAPRE1, MAPRE3, MAT2B, MCM6, MICALL2, MID2, MIS12, MRGBP, MSH3, MTA1, MTMR9, MXI1, NAPB, NEFL, NELFCD, NEUROG3, NFYB, NGLY1, NME3, NME4, NPM2, NR1H2, NR1H3, NR5A1, NSFL1C, NUP50, NUP54, NUP62, NUTF2, NXF3, OAZ3, OTUB1, PACSIN1, PARD6B, PARVA, PARVG, PBX2, PDCD10, PDCD4, PDE6D, PEF1, PELO, PEX3, PGBD1, PHF12, PIAS2, POLE4, POLR1C, POLR1D, PPIL1, PPP1R16A, PPP1R2B, PPP3R1, PRKAB2, PRKAG1, PRKRA, PRMT8, PRPS2, PRPSAP1, PRTFDC1, PSMA3, PSMA6, PSMB4, PSMC6, PSMD10, PSMD14, PSMD2, PSMD9, PSPC1, PUF60, PYGL, RAB3IP, RABIF, RASSF5, RBM8A, RBMX, RBMY1A1, RBMY1F, RELA, RFC5, RGS17, RGS20, RHOJ, RING1, RNF111, RNF126, RNF14, RNF7, RPGRIP1, RUVBL2, RXRB, RXRG, RYBP, S100A16, S100A2, S100B, S100P, SEC23B, SENP2, SEPTIN10, SEPTIN12, SEPTIN3, SEPTIN5, SEPTIN6, SF3B4, SH3GL2, SH3GLB2, SNAP23, SNAP29, SNRPA1, SNRPD1, SNRPG, SRPK2, STK26, STX11, STX12, STX19, STX4, STX7, SULT1B1, SULT2B1, SUMO1, TARS3, TBP, TFDP1, TFDP2, TNNI3, TOB2, TPM1, TPM3, TPM4, TRAF6, TRAPPC6A, TRIM38, TRIM39, TWIST2, U2AF2, UBA2, UBE2D4, UBE2I, UBE3A, UBXN2B, UCHL5, UNC119, USP18, VAMP1, VAMP2, VAMP3, VAMP4, VAMP5, VPS25, VPS29, VPS35, WDR4, XRCC4, YAF2, YES1, ZBTB26, ZBTB43, ZBTB7B, ZBTB8A, ZKSCAN4, ZKSCAN7, ZNF101, ZNF250, ZNF264, ZNF396, ZNF397, ZNF417, ZNF446, ZNF449, ZNF473, ZNF483, ZNF496, ZNF572, ZNF581, ZNF792, ZSCAN16, ZSCAN21, ZSCAN22, ZSCAN32
